Paper: PMC4271336
Source: Rummagene, which extracts columns of genes from supplementary tables. Genes are given as human symbols even where the study used another organism, and not in the table's order.

Column: 13041_2014_88_MOESM5_ESM.xlsx-MASC_genes_in_disease-HGNC_Symbol
Genes (81): VAPB, SYNGAP1, KIF5C, HK1, CFH, HSPB1, C3, TUBA8, DLG3, GABRA1, ATL1, RPL11, DNAJC6, GNAQ, NDUFA10, GPD2, RAC1, PFKM, GNAO1, UBA1, DPP6, PRKCB, GRIN2A, GNAI2, GSN, ACTN2, SNCA, TUFM, VCP, NDUFS1, MAGI2, ACO2, BLVRA, CTSD, SLC1A3, SCRIB, PC, NEFH, PRKCG, IQSEC2, GRIN1, HADH, TF, PCMT1, SDHA, GDAP1, HPRT1, SLC25A22, GRIA1, IDH3B, AGL, NDRG1, IDH2, GRIN2B, GJA1, TUBB3, SLC2A1, TNR, PRKCSH, NRXN2, NRCAM, NLGN2, MOG, GRIA3, TUBA1A, GPX1, HOMER1, ANK1, SUCLG1, PLXNA4, ATP1A1, RASA1, RAB7A, FTL, GPX4, SDHB, NRXN1, LGI1, TPP1, PLP1, LDHA

Column: 13041_2014_88_MOESM5_ESM.xlsx-MASC_genes_in_disease-HGNC_ID
Genes (84): PLP1, GJA1, NDRG1, GRIA1, ACTN2, GNAO1, HPRT1, PRKCB, RAB7A, PRKCG, NLGN2, RAC1, TUBB3, TF, TPP1, SLC1A3, GRIN2C, IQSEC2, ANK1, NDUFA10, BLVRA, GSN, GDAP1, GNAQ, RASA1, UBA1, GPX4, SYNGAP1, CFH, GPD2, GRIN2A, GABRA1, NRCAM, ATP1A1, SLC25A22, SDHB, SCRIB, KIF5C, LGI1, GRIA3, TUFM, MOG, DPP6, PFKM, DNAJC6, PRKCSH, HSPB1, NEFH, VCP, SNCA, ATL1, ACO2, TUBA8, NRXN1, MAGI2, RPL11, NDUFS1, GRIN2D, TUBB8, SLC2A1, GPX1, GNAI2, SDHA, TUBA1A, VAPB, HADH, HOMER1, FTL, CTSD, GRIN1, GRIN2B, NRXN2, IDH3B, PCMT1, IDH2, DLG3, AGL, PC, LDHA, SUCLG1, PLXNA4, TNR, HK1, C3

Column: 13041_2014_88_MOESM4_ESM.xlsx-panther_Classification-HGNC_Symbol
Genes (282): GDAP1, PREP, VCP, GRIA2, HSP90AA1, UBA1, ARPC4, CHL1, SFXN1, GNAI1, RPL11, GNAQ, CBR1, AKAP12, LANCL2, DLG3, KCTD8, VDAC2, PSMC4, DLG4, RAB7A, TNR, ACTN2, YWHAQ, HK1, MACF1, PYGB, SLC2A1, AP3M2, ADAM22, SLC25A22, HADH, IMMT, DLG1, TUBB3, NDUFA10, CAMK2G, ANKS1A, GDA, UQCRC1, KCTD16, SBF1, DYNLL2, GASK1B, TUBA8, VDAC1, GRIN2B, GPX1, PFKM, NSF, AMPH, LRRC57, PLXNA4, MAPK1, CFH, PGD, LDHA, ACYP2, YWHAB, HSPA5, FSCN1, NAPG, PSMC2, MAGI2, WARS1, PTPRA, SERPINB12, ACLY, VPS26A, DLG2, IDH2, PRKDC, CYTH3, DNM1, GRIA1, PCBP1, ANXA6, EEF1A2, PPP2CA, SYNGAP1, KBTBD11, GNAO1, SLC2A14, PPP3CA, VAPB, LIN7A, TPP1, KCNJ4, HSPA8, PPIA, ME3, PLP1, RTN1, RAB5A, KCNAB2, DPYSL2, ATP5F1C, CYB5R1, RAC3, CISD1, SCRIB, DNAJC6, HOMER1, TUBA1A, KIF5C, SFXN3, HSPB1, DPP6, NCDN, YWHAH, VIM, GRIA4, GNAI2, EPHA4, CPNE8, IDH3B, USP7, PCMT1, PRPS2, MAGI1, PC, BLVRA, EPDR1, SDHA, SLC1A3, DLGAP2, RAP2A, LGI1, ACO2, RAB14, NCAM2, SLC25A5, MPP7, TTYH1, TOLLIP, DIRAS2, NDUFS1, CTSD, CAMK2A, ATP1A1, IPO5, RASA1, TST, BAIAP2, GNB1, H2AJ, NBEA, ACTN1, ANK1, DLGAP3, SCAI, PRKCSH, STXBP5, ZBTB8B, ARF5, ENAH, CCT7, GRIN2A, PRDX2, HPRT1, ABLIM1, GNA13, NDST3, RAB3D, PSMD3, AP2A2, ANKS1B, TUFM, PPA1, DLC1, GPD2, RAB1B, PGAM1, GNB5, ATL1, IQSEC1, AAK1, FAM81A, SYNJ2BP, ATP6V0D1, SDHB, NPEPPS, FARSA, PRDX1, DSTN, CA1, CSNK2A1, MAP1LC3A, ADGRB2, LYPLA1, DLGAP4, NEFH, HSPA2, ATP2B1, EPB41L3, AGL, PI4KA, PPP2R2A, HSPH1, RPS27, SUCLG1, IQSEC2, TUBB, SNCA, TUBA1B, C3, FN3K, RPL30, HSPA12A, GRIA3, GSN, GPX4, RAB6A, UBE2M, SYNGR3, TMT1A, DECR1, GJA1, PHB1, TRAP1, PDE4DIP, KPNB1, SERPINB4, NRCAM, CAMK2B, HSDL2, H1-0, HNRNPC, NCKAP1, KCTD12, RAB6B, CDC42, NFS1, HBA1, PURA, RAC1, TF, PCBP2, AP2A1, NDUFB5, HSPA9, ATP6V1D, NRXN2, PFKP, PSMA7, SLC44A1, SNAP91, RPL27A, MTCH2, FDPS, LANCL1, GNB2, FTL, FBXO2, ARHGAP1, PSMD14, HNRNPR, TAX1BP3, PRDX6, HBB, NLGN2, PRKCB, NDRG1, HSP90AB1, H2BC15, TUBA4A, CAND1, GABRA1, PRKCG, MAPK3, UBC, MAPRE2, DLGAP1, NRXN1, RAB1A, RHOA, GRIN1, FAIM2, ARC, LRRC7, GNAZ, SPTBN1

Column: 13041_2014_88_MOESM4_ESM.xlsx-panther_Classification-Ensembl_Gene_Hs
Genes (281): RAB6B, YWHAH, NAPG, NRCAM, LANCL2, TF, PSMD3, RAB3D, RPL11, HSPA2, PRKCB, DLGAP1, PALS2, DLC1, SFXN3, GNA13, AP3M2, RPS27, CHL1, PRDX1, FAIM2, MAPK3, HNRNPC, PHB1, LRRC7, ACO2, LYPLA1, SLC2A14, ARPC4, RAB1B, KIF5C, HSP90AA1, TUBB, SBF1, VAPB, HBB, NLGN2, PSMC2, SNAP91, SDHB, RTN1, MTCH2, VIM, TUBA1A, PPP2R2A, ME3, TUFM, NCAM2, GNB1, HSP90AB1, DLGAP2, MAGI1, PFKP, RAB7A, CSNK2A1, PCMT1, PGD, HSPA5, H2BC15, CAND1, CPNE8, GPD2, PC, ACTN1, DPYSL2, KCNAB2, PCBP1, RAB5A, SNCA, GABRA1, GRIA2, MAPK1, GDAP1, NDRG1, GDA, PYGB, TRAP1, ATP5F1C, HBA1, DLG2, ARC, SLC44A1, PPIA, SYNJ2BP, PGAM1, PTPRA, SLC25A5, HSPH1, KCTD16, SYNGAP1, NDST3, AGL, LIN7A, WARS1, CAMK2G, VPS26A, H2AJ, HSPA9, TOLLIP, KCNJ4, PURA, GSN, MAPRE2, TNR, AP2A2, ADGRB2, PRDX6, VDAC1, SUCLG1, IMMT, TTYH1, EEF1A2, GASK1B, LANCL1, TST, NCKAP1, LRRC57, EPHA4, MAP1LC3A, SYNGR3, CFH, PRKCSH, GRIN2A, GRIA4, H1-0, NCDN, ATL1, SDHA, RPL30, HSPA12A, IQSEC2, ANKS1B, PSMD14, UQCRC1, RPL27A, PCBP2, FAM81A, GNAQ, NRXN2, RAB6A, YWHAB, PPA1, NFS1, GNAI1, ANXA6, EPB41L3, PSMC4, CISD1, RAC1, PLP1, DIRAS2, DLG4, PFKM, LGI1, HSPB1, TUBB4A, ATP1A1, PRPS2, PRKDC, DLG3, STXBP5, CAMK2A, MPP7, FTL, IDH3B, UBA1, SLC25A22, PLXNA4, ACYP2, GJA1, DNAJC6, ABLIM1, NEFH, DLG1, FARSA, IQSEC1, ADAM22, DECR1, VDAC2, GPX1, IDH2, SERPINB4, FSCN1, DLGAP3, TUBA8, C3, SLC1A3, HSPA8, CAMK2B, ANKS1A, MAGI2, KBTBD11, PREP, BLVRA, ATP6V1D, AKAP12, KCTD8, PDE4DIP, PRDX2, ACLY, TAX1BP3, NDUFS1, GPX4, TUBA1B, GNAI2, CTSD, CYTH3, RAC3, RAB14, DPP6, UBC, IPO5, CCT7, MACF1, HPRT1, RAP2A, ATP6V0D1, GNAO1, SPTBN1, VCP, DSTN, GRIN1, SLC2A1, SCAI, TUBA4A, GNB5, SCRIB, USP7, HADH, UBE2M, PPP3CA, ATP2B1, DNM1, TPP1, RHOA, AAK1, PI4KA, CDC42, PPP2CA, TMT1A, HOMER1, CYB5R1, BAIAP2, GNAZ, PSMA7, NSF, ENAH, NPEPPS, NDUFB5, GRIA3, FN3K, GNB2, CA1, KPNB1, SEPTIN2, EPDR1, HSDL2, CBR1, GRIA1, NBEA, ARF5, FDPS, ANK1, YWHAQ, DLGAP4, RAB1A, HNRNPR, ACTN2, AP2A1, NDUFA10, NRXN1, SERPINB12, ARHGAP1, AMPH, KCTD12, FBXO2, PRKCG, SFXN1, HK1, RASA1, LDHA

Column: 13041_2014_88_MOESM3_ESM.xlsx-Filtered_dataset-HGNC_Symbol; 13041_2014_88_MOESM3_ESM.xlsx-Filtered_dataset-HGNC_SYMBOL
Genes (285): MAPK1, GDA, ARF5, IQSEC2, DLG3, RHOA, UBA1, CCT7, H2BC15, CPNE8, GRIA4, CHL1, CA1, NCAM2, ANKS1B, HBB, AP2A1, HSDL2, LANCL1, IDH3B, USP7, YWHAQ, NSF, RAB1A, PPIA, ANKS1A, STXBP5, GPD2, DNAJC6, SLC44A1, LRRC57, NRXN2, PFKM, CAMK2A, HPRT1, C3, SFXN1, DNM1, NLGN2, RTN1, AP2A2, ATP1A1, TRAP1, SFXN3, KIF5C, ARC, NDUFB5, KCTD12, WARS1, SYNGAP1, HSPH1, AAK1, KPNB1, VCP, PSMD14, KCNJ4, PRKCSH, GNA13, PURA, PTPRA, GNB5, ME3, MPP7, KCNAB2, EEF1A2, PFKP, GRIN2A, MAGI1, NFS1, TUBA1A, HSPA9, TUBA1B, ACTN2, PSMC2, CDC42, YWHAB, GPX4, KCTD16, SERPINB4, FDPS, ATP5F1C, HNRNPR, GRIA3, CISD1, DLG4, GNAZ, LGI1, FTL, PRKCG, NCDN, CTSD, PRDX2, EPHA4, UBC, FAIM2, ATP6V0D1, CYTH3, RAB14, TTYH1, ATP6V1D, PRDX1, ADAM22, PRDX6, TAX1BP3, ANXA6, SNCA, TUBB3, CAMK2B, HSPA2, MAPK3, SCRIB, CSNK2A1, PRKCB, CAND1, SLC25A22, IPO5, GNAO1, DLC1, GDAP1, HSPA12A, HADH, GNAI2, KCTD8, NDUFA10, CYB5R1, IMMT, MAPRE2, PGD, AP3M2, PC, PCBP2, TUBA4A, GJA1, SCAI, PCMT1, NBEA, RAB7A, TUFM, SLC25A5, PREP, ANK1, PI4KA, DPYSL2, PHB1, AMPH, MACF1, TPP1, TNR, LANCL2, TST, SYNGR3, MAP1LC3A, NDST3, SUCLG1, DSTN, RAP2A, BLVRA, MTCH2, SDHB, VAPB, NRXN1, ATL1, NCKAP1, GNB1, HK1, DLGAP4, ZBTB8B, LIN7A, RAC3, VDAC2, AKAP12, NDUFS1, ATP2B1, TUBA8, FN3K, FAM81A, LYPLA1, ENAH, SPTBN1, PLXNA4, CBR1, HSP90AA1, FBXO2, PCBP1, GRIA2, H2AJ, YWHAH, GSN, PDE4DIP, SLC2A14, GABRA1, PLP1, PYGB, SNAP91, ACYP2, GNAI1, UQCRC1, RPL11, EPDR1, BAIAP2, PPP2CA, DLGAP1, SLC1A3, PPP2R2A, PRXL2A, ACTN1, KBTBD11, GASK1B, ADGRB2, FSCN1, DLG1, HBA1, HSP90AB1, TOLLIP, HSPA5, TUBB, PPA1, NRCAM, PSMC4, RPL30, GRIN1, MAGI2, TMT1A, RASA1, VIM, FARSA, RPS27, PRPS2, HSPA8, LRRC7, DPP6, PPP3CA, DYNLL2, RAB1B, EPB41L3, RPL27A, OXR1, DECR1, RAB6A, MOG, IQSEC1, PSMA7, GNAQ, VDAC1, AGL, NAPG, DLG2, VPS26A, NDRG1, TF, H1-0, DIRAS2, ACO2, DLGAP3, ABLIM1, SDHA, UBE2M, PGAM1, PSMD3, RAB5A, RAB3D, LDHA, PRKDC, ARPC4, RAC1, CAMK2G, ACLY, HNRNPC, SERPINB12, HSPB1, HOMER1, RAB6B, NPEPPS, NEFH, DLGAP2, SBF1, ARHGAP1, IDH2, GRIA1, CFH, SYNJ2BP, GNB2, SLC2A1, GRIN2B, GPX1

Column: 13041_2014_88_MOESM3_ESM.xlsx-Filtered_dataset-Ensembl_Gene_Hs
Genes (283): MAPK3, HSP90AA1, TF, STXBP5, PSMD3, ACTN1, PSMA7, RAB6A, IDH3B, LRRC7, HNRNPC, RAB1A, ARC, HK1, RPL11, SNAP91, GNAQ, RAB6B, UQCRC1, GRIN2A, RPL27A, SFXN3, PGAM1, CSNK2A1, RAB14, GNB5, PRKCG, HSPA8, SYNJ2BP, BAIAP2, NBEA, AP2A2, SYNGR3, IQSEC2, H2AJ, RAC1, MTCH2, PTPRA, AMPH, H2BC15, IQSEC1, ANKS1A, EEF1A2, RAC3, PRKCSH, H1-0, PLXNA4, GRIA3, NDUFS1, SDHB, FARSA, PSMD14, PPP2CA, YWHAQ, GPX4, DLGAP2, RAB3D, ABLIM1, GRIN1, DLG1, SPTBN1, ARPC4, GABRA1, TRAP1, ACTN2, VAPB, AAK1, SCAI, TST, RHOA, HSPA9, PRKDC, YWHAH, RTN1, PCMT1, CPNE8, PRXL2A, PPP3CA, HBA1, TTYH1, NPEPPS, TUBB4A, CAND1, YWHAB, DLGAP1, PURA, VDAC2, SUCLG1, DECR1, PPA1, TUBB, BLVRA, DLGAP3, DPP6, KCTD8, PI4KA, HBB, MPP7, EPB41L3, DNAJC6, SYNGAP1, ATP5F1C, CDC42, ACYP2, NCKAP1, DLGAP4, PCBP1, PCBP2, PRDX6, GNAI2, PDE4DIP, DLG3, HSPB1, DSTN, CAMK2G, PHB1, ANXA6, FDPS, GNB1, SLC1A3, PALS2, GNA13, HNRNPR, TUBA1B, LANCL2, NFS1, CHL1, SBF1, VPS26A, GJA1, ME3, AP2A1, NRXN2, NDUFB5, PPP2R2A, KPNB1, GRIA2, MAP1LC3A, ACO2, MACF1, ANK1, TOLLIP, SNCA, LANCL1, RPS27, RPL30, CYTH3, CFH, FSCN1, MAGI2, KCTD12, CTSD, CCT7, CAMK2B, MAGI1, KCTD16, ATP1A1, SLC44A1, TPP1, CA1, EPDR1, GNAZ, KBTBD11, FBXO2, TUFM, ENAH, DPYSL2, HSDL2, ATP6V0D1, HSPA12A, WARS1, ARHGAP1, SLC25A5, GPD2, GRIA4, ANKS1B, ATP2B1, PGD, ADGRB2, FN3K, NAPG, DLG4, VIM, CBR1, VCP, PRDX1, TUBA8, CISD1, IPO5, PSMC4, RASA1, NCAM2, FTL, GDA, GDAP1, SLC2A14, NRXN1, DLG2, CAMK2A, LYPLA1, MOG, ACLY, LRRC57, DLC1, IDH2, SLC25A22, ATL1, HOMER1, FAIM2, MAPRE2, NSF, NDRG1, DIRAS2, ATP6V1D, ADAM22, PRPS2, IMMT, PC, NDUFA10, NEFH, PREP, SFXN1, ARF5, HSP90AB1, PFKP, TMT1A, GNAI1, EPHA4, USP7, GNAO1, PSMC2, RAB7A, HADH, GRIA1, NRCAM, GASK1B, NDST3, AKAP12, DNM1, NCDN, GPX1, TUBA1A, AP3M2, UBE2M, SEPTIN2, RAP2A, AGL, CYB5R1, TNR, LGI1, GNB2, LDHA, FAM81A, PRKCB, SLC2A1, HSPH1, PYGB, RAB1B, TUBA4A, SDHA, PPIA, PFKM, PRDX2, NLGN2, C3, KCNAB2, SERPINB4, HSPA2, UBC, KCNJ4, MAPK1, PLP1, UBA1, SERPINB12, LIN7A, HSPA5, KIF5C, HPRT1, VDAC1, TAX1BP3, RAB5A, SCRIB, GSN

Column: 13041_2014_88_MOESM6_ESM.xlsx-Genes_in_GENE_CARD_MR_or_ID-Gene_Cards_MR_and_ID_genes
Genes (584): PTGES3, TMCO1, CDH15, MBD5, PHF8, TBX1, MT-CO3, SLC12A6, RAI1, TRIM32, POMT1, EXT2, MED13L, RGS7, SPTAN1, ZCCHC8, RDX, SMC1A, ZCCHC12, SCN1A, GPHN, KCNF1, PSMC4, PEX7, ZFYVE26, TRPV6, FKRP, FKTN, NF1, ASMT, COX15, CARS1, CASP2, SIM2, ARSL, AGO1, CHM, OCRL, UPF3B, SLC35C1, PRKN, FGD1, KDM5C, MAGEL2, KCNC3, PHOX2A, GLDC, VCX3B, SLC25A15, PRSS41, FAM120C, INPP4A, FBXO25, MYCN, ELOVL4, TSPAN32, ASCC3, ARHGEF7, SPAST, KCNG1, EHMT1, NLRP3, RAB3GAP1, TBCE, KCTD7, SHBG, SLC4A4, RNPC3, SHROOM4, NXF1, ACOX1, BBS9, GRIPAP1, AGPS, SLC25A5, CTSA, FXR2, DPYD, ADGRG1, CRBN, AFF1, POLR3B, TMEM67, TMEM237, KIFBP, PECR, TECR, ASXL1, LARGE1, FOXP1, TOR3A, GTF2I, ZNF81, HIP1, ZNF41, PTS, WSB1, SLC6A1, PAFAH1B1, GHR, NIN, DCP2, NPAS4, ALDH3A2, KIF7, B4GALT7, PPOX, KCNJ10, BDNF, CRPPA, ATR, ARC, NAGLU, KDM6A, TTC8, ELN, MT-CO1, CTNND2, UMPS, TGIF1, MT-CYB, MAFB, OTC, MT-CO2, AQP2, CC2D2A, GCH1, POMGNT2, PRKRA, ALDH18A1, MEF2C, OGDH, BRWD3, NGF, GRM5, SLC17A5, SETBP1, SPG11, CGGBP1, RELN, PDLIM1, PTCHD1, PDSS1, L1CAM, DHCR7, SYNCRIP, ERCC6, VCX3A, TRMT1, TSHR, GLYCTK, ASPM, MCPH1, CASK, CSNK2A2, GUSB, GAD1, ZBTB16, TSPAN7, TMEM132E, MPPED2, COL4A2, DAG1, HCFC1, BBS4, ROGDI, GRIN1, CHRNA7, AHI1, COX6B1, NDST1, FBN2, SOX3, CHSY1, MKKS, ADK, GDNF, AMMECR1L, CFI, MECP2, ACAT1, ALG6, NAP1L3, RCAN1, TCN2, FXR1, INPP5E, TRAPPC2, BBS10, CREB1, MPP3, ARID1A, DMD, TAT, DEAF1, ZNF526, DOCK8, SLC2A1, ZMYM3, CHKB, SMC3, VIP, CCBE1, BCKDK, DCAF17, RAB39B, HTR3A, GAA, PRMT9, ATIC, GRIK2, CXXC1, SCN2A, WT1, KMT2A, PRPF31, DLX5, LAMP2, FOXC1, CYB5R3, TWIST1, SLC1A3, SMARCA1, MYT1L, SMAD3, TBL1X, MAGT1, CAMTA1, KAT6B, ARHGEF9, ZEB2, COA5, MAN1B1, BBS1, CYFIP1, ADRA2B, CLN5, CDK5RAP2, PMM2, ZC3H14, EXT1, PLEKHG3, SIRT1, COL4A5, IGBP1, TUBA1A, MMADHC, DRD2, NLGN3, BPIFB6, ZNF711, CACNA1A, GTF2H5, NUP62, VCX2, NDP, NDE1, MAP1B, IDUA, FLNA, GIT1, CEP135, SLC9A9, ZDHHC9, CNTNAP2, ALDH4A1, TBC1D24, DHFR, PIGL, ELP2, NIPBL, DAXX, ANKRD11, PAH, PIGV, AP4M1, ARIH1, PIGO, RBM28, DIP2B, CDKL5, VPS37A, YY1, UBR7, BLMH, SUOX, HUWE1, DLG4, RBX1, NSD2, VPS13B, SMARCA4, HDAC8, TTI2, EPB41L1, NFIX, HDAC5, GATM, RPS19, CSF3, POMT2, DCXR, ZNF599, PEPD, SLC16A2, CEP290, CC2D1A, CPS1, GRIK1, CPAP, TSHZ1, HSPD1, HPRT1, DCX, AP4E1, GABRD, PCDH19, SLC9A7, LMNB2, TIMM8A, BBS7, CYB5A, IL1RAPL1, SLC6A8, COX10, VHL, ACADM, GDI1, KANK1, CLN8, BTD, AGTR2, SMS, WASHC4, STXBP1, AFF2, PTER, ARHGAP26, ARL14EP, H3C14, ANTXR2, PNKP, ESCO2, MANBA, ATRX, PRKG1, RHOD, HPD, ERCC5, UROC1, MTR, PPT1, MED23, ALB, KRAS, GK, ST3GAL3, NSUN2, CIC, SMARCE1, NUFIP1, APPL1, HNRNPK, RAB3GAP2, DLX2, BBS5, THRB, KIF1A, KCNK9, RALGDS, METTL26, KNL1, CNTN4, SMARCA2, ZMYM2, HSD17B10, PAX6, ZDHHC15, COX5A, PAK3, VDAC1, PDHX, CCDC22, KCNE5, SLC6A4, NHS, KIRREL3, NRF1, CTTNBP2, OFD1, ZMYM4, WDR81, ASCL1, MKRN3, MBD4, HDGFL1, UBR1, ARX, SOBP, GNPTG, SLC9A6, TBR1, ASRGL1, ZNF407, ZMYM6, GNPTAB, ZNF674, KCNJ6, AP1S2, MTRR, KIF11, CACNG2, SYP, ERCC8, TRPS1, SRD5A3, IQSEC2, UBE2A, NTF4, FOXG1, TPH1, HBA2, DYRK1A, SCO1, DLG3, RPGRIP1L, C12orf57, SULT2B1, DYM, LIMK1, OPHN1, AGFG1, PC, PRPS1, AP4S1, CCL26, SMPD1, CNKSR2, H3-4, RBBP8, TUSC3, RABEP2, ATP7A, FSIP1, QDPR, WASF1, SRPX2, JPT1, AGA, HELLS, GPC3, DOP1B, KCNQ2, COQ5, DDN, RPL10, IDS, NEU1, TRPC5, HSD17B4, BBS12, WDR62, HOXA1, CA8, SRY, ACSL4, MYO5A, LAMA2, ADSL, RAB18, TMLHE, MB, NSD1, MLC1, NCS1, SRGAP3, VLDLR, CCNA2, FTSJ1, BCOR, SIL1, FMR1, IL1RAP, VCX, AP1S1, SC5D, RABL6, STARD13, AMMECR1, GRIA3, SCAPER, PRSS12, L2HGDH, SHANK2, RAB40AL, DYNC1H1, PRRT2, CEP63, ARHGAP18, RBFOX1, BBS2, MPPED1, POMGNT1, DSCAM, DRD4, TRAPPC9, SP1, MTOR, CRADD, PGA5, SLC46A1, GAMT, MPP2, RPS6KA3, GTF2IRD1, GNPAT, PQBP1, CEP152, SCN8A, SYNGAP1, USF2, AFF3, SEPSECS, CLIC2, CHRNA4, WDPCP, MKS1, ABCC9, TPI1, PHF6, NRCAM, IL1RAPL2, CUL4B, NPHP1, ASPA, PLP1, ARHGAP1, ARHGEF6, GALE, ATP6AP2, EEF1B2, SRSF2, GALT, TTC21B, MED12, TCF4, HCCS, AP4B1, YWHAG, GRPR, HIVEP2, FASN, SATB2, MAN2B1, NUFIP2, TRAPPC8, ARL6, XPNPEP3, FBN1, MTHFR, SMARCB1, EZH2, NXF2, ARID1B, NEXMIF, TMEM185A, FTCD, STS, NLGN4X, CHD2, ALX4, SNRPN, DOCK3, SETD5, NLGN1, ENTPD1, PES1, NR0B1, SHANK3, NRXN1, TUBB3, TFAP2A, EIF2AK3, RBMX

Column: 13041_2014_88_MOESM6_ESM.xlsx-Genes_causing_Non-Syndromic_ID-Ensembl_Gene_ID
Genes (119): SETD5, PTCHD1, CNKSR2, DLG3, MED13L, RPS6KA3, MAN1B1, PECR, C12orf57, SHANK2, SCAPER, H3-4, CASK, RAB39B, SLC2A1, CUL4B, TSPAN7, MED23, HUWE1, ARIH1, ZNF41, COQ5, SCN2A, ZDHHC9, MAGT1, TCF4, ZC3H14, AGO1, UPF3B, PQBP1, EPB41L1, CC2D1A, PAK3, CHD2, CACNG2, BPIFB6, PRSS12, ENTPD1, ARHGEF6, ST3GAL3, ZMYM3, DYNC1H1, CRBN, TUSC3, SHANK3, GRIA3, ARL14EP, SLC9A6, CDH15, TTI2, GDI1, PRRT2, SLC6A1, ATRX, ZCCHC12, YY1, ZCCHC8, ZNF81, SYP, CASP2, RALGDS, PRMT9, CIC, FGD1, ZNF674, WASHC4, MBD5, BRWD3, ZNF711, KDM5C, GRIK2, DEAF1, SLC25A5, ZNF526, GRIPAP1, RABL6, MECP2, SLC6A8, FTSJ1, ZNF599, AGTR2, ASCC3, SHROOM4, SYNGAP1, AP1S2, NLGN4X, KIRREL3, ZNF407, RGS7, CCNA2, TECR, PGA5, SETBP1, INPP4A, ASCL1, NLGN3, IL1RAPL1, ELP2, IQSEC2, CTTNBP2, KIF1A, GRIN1, TRMT1, NDST1, SYNCRIP, ARX, HIVEP2, AFF2, ADK, RPL10, CRADD, TRAPPC9, WSB1, EEF1B2, FASN, UBR7, STXBP1, PRKRA, DOCK8

Column: 13041_2014_88_MOESM6_ESM.xlsx-Genes_causing_Non-Syndromic_ID-HGNC_symbol
Genes (120): GRIPAP1, TECR, TRMT1, CACNG2, ZDHHC9, SHANK2, CNKSR2, PGA5, FTSJ1, ARL14EP, MAGT1, DLG3, EEF1B2, ZMYM3, SETBP1, RABL6, TSPAN7, RPL10, CASP2, ACSL4, ZNF674, TUSC3, ARHGEF6, NLGN3, MBD5, RPS6KA3, SETD5, CRADD, ATRX, PRMT9, RAB39B, NLGN4X, ZNF711, PRSS12, SYNCRIP, CRBN, SHROOM4, KIRREL3, TCF4, CCNA2, MED23, GRIK2, BRWD3, MECP2, PQBP1, COQ5, HUWE1, DOCK8, CUL4B, RGS7, ARX, ZNF41, SYP, ASCC3, SCAPER, PTCHD1, SYNGAP1, ADK, KIF1A, ZNF599, DYNC1H1, ZNF526, ZC3H14, SCN2A, YY1, AGTR2, CDH15, ZNF407, UBR7, CASK, GDI1, TTI2, ADRA2B, WASHC4, AP1S2, KDM5C, SLC25A5, DEAF1, ELP2, INPP4A, SHANK3, GRIN1, SLC2A1, BPIFB6, CTTNBP2, MAN1B1, PRKRA, UPF3B, ASCL1, STXBP1, ENTPD1, SLC6A8, NDST1, GRIA3, H3-4, PAK3, ZCCHC8, HIVEP2, MED13L, CC2D1A, ZNF81, CIC, ARIH1, EPB41L1, ST3GAL3, PRRT2, WSB1, IQSEC2, FASN, IL1RAPL1, SLC6A1, TRAPPC9, SLC9A6, CHD2, RALGDS, ZCCHC12, C12orf57, PECR, FGD1, AFF2
